Source: Rummagene, which extracts columns of genes from supplementary tables. Genes are given as human symbols even where the study used another organism, and not in the table's order.

Genes (1718): AAAS, AARS1, ABCA7, ABCF3, ABHD17A, ABHD5, ABI3, ABTB1, ACAA1, ACAA2, ACADVL, ACAP3, ACD, ACIN1, ACO2, ACOT8, ACOT9, ACP1, ACSL1, ACSL5, ACTB, ACTG1, ACTN1, ACTR10, ACTR3, ADAM15, ADAM8, ADAP1, ADAR, ADD1, ADGRE1, ADGRE3, ADGRE5, ADGRG3, ADISSP, AGAP2, AGTRAP, AHCTF1, AHCY, AK1, AK2, AKAP8L, AKNA, AKR1A1, AKR1B1, AKT1, AKT2, ALAS2, ALDH16A1, ALDH2, ALDH3B1, ALDOC, ALG12, ALG3, ALG5, ALG8, ALKBH5, ALKBH6, AMDHD2, AMFR, AMPD2, AMZ2, ANAPC15, ANAPC16, ANAPC5, ANAPC7, ANKLE2, ANKRD11, ANKRD13A, ANP32E, ANPEP, ANXA11, ANXA2, ANXA4, ANXA6, ANXA7, AOAH, AP1G2, AP1M1, AP2M1, AP2S1, AP3S2, AP5Z1, APBB1IP, APEH, APEX1, APH1A, APLP2, APOL2, APRT, AQP9, ARAP1, ARF3, ARF5, ARFGAP2, ARHGAP25, ARHGAP30, ARHGAP4, ARHGAP45, ARHGAP9, ARHGEF1, ARHGEF11, ARHGEF18, ARHGEF2, ARL16, ARL3, ARL6IP4, ARL8A, ARPC1A, ARPC1B, ARPC3, ARRB1, ARRB2, ARRDC1, ARSA, ASB8, ASCC2, ASL, ATF4, ATG13, ATG16L2, ATG4B, ATG4D, ATG7, ATOSB, ATOX1, ATP13A1, ATP13A2, ATP2A3, ATP5F1B, ATP5F1C, ATP5MC1, ATP5MC2, ATP5ME, ATP5MF, ATP5MJ, ATP5MK, ATP5PO, ATP6V0B, ATP6V0D1, ATP6V0E2, ATP6V1H, ATP8B2, ATXN2L, AUP1, AXIN1, B4GALT3, BABAM1, BACC1, BAG1, BANP, BAP1, BAX, BCAP31, BCKDHA, BCKDK, BCL2L12, BCL2L2-PABPN1, BCL6, BCL7B, BCR, BECN1, BID, BIN1, BIN2, BIN3, BLTP2, BMAL1, BOP1, BORCS8-MEF2B, BRAP, BRAT1, BRD7, BRMS1, BSCL2, BSDC1, BST1, BST2, BTBD2, BTN3A1, BUD23, C11orf21, C12orf57, C12orf75, C19orf38, C19orf53, C1orf162, C5AR1, C9orf78, CAD, CALCOCO1, CALCOCO2, CALM2, CALM3, CALU, CAMK1, CAMK2G, CANT1, CAPG, CAPZA2, CAPZB, CARD16, CARD19, CARD8, CARMIL2, CARS2, CASC3, CASP1, CASP8, CAST, CBX3, CC2D1B, CCAR2, CCDC159, CCDC88B, CCM2, CCNB1IP1, CCND3, CCNDBP1, CCNK, CCNY, CCS, CCT6A, CCT7, CD151, CD22, CD247, CD300A, CD300LF, CD302, CD320, CD33, CD36, CD37, CD3D, CD3E, CD4, CD44, CD47, CD48, CD55, CD6, CD68, CD72, CD74, CD79B, CD82, CDA, CDC123, CDC16, CDC25B, CDC34, CDC37, CDC42SE1, CDK10, CDK11A, CDK11B, CDK13, CDK16, CDK4, CDK5RAP2, CDK5RAP3, CEACAM3, CELF2, CENPX, CEP250, CEP63, CERS2, CFAP298-TCP10L, CFAP68, CFDP1, CFLAR, CHD2, CHD3, CHD4, CHI3L1, CHKB, CHMP1A, CHST15, CHTF8, CIAO1, CIAO3, CIAPIN1, CIC, CINP, CIRBP, CIZ1, CKLF, CKLF-CMTM1, CLASRP, CLEC4A, CLEC4E, CLEC7A, CLK1, CLK3, CLN3, CLPP, CLU, CMTM3, CMTM7, CMTR1, CNBP, CNIH4, CNN2, CNOT2, CNP, COA4, COASY, COG1, COG4, COL18A1, COMMD3, COMMD4, COMMD9, COMT, COP1, COPA, COPE, COPS3, COPZ1, CORO1A, CORO1B, COX19, COX4I1, COX5A, COX7A2, COX7B, COX7C, CPNE1, CRAT, CREB3, CRIP1, CRKL, CRTC2, CS, CSAD, CSDE1, CSF1R, CSF3R, CSK, CSNK1D, CSNK1G2, CSRP1, CTBP1, CTDSP2, CTNNBIP1, CTSA, CTSC, CTSD, CTSH, CTSS, CUL3, CUX1, CXXC1, CYB561A3, CYB5R4, CYBA, CYBC1, CYFIP2, CYREN, CYRIA, CYRIB, CYTH1, CYTH2, CYTH4, DAZAP1, DBI, DBNL, DCPS, DCTN1, DCTN2, DCTN3, DCXR, DDB2, DDX1, DDX23, DDX27, DDX39A, DDX3X, DDX41, DDX46, DDX5, DECR1, DEDD2, DEF6, DEF8, DEGS1, DENND1A, DENND1C, DENND2D, DENND5A, DERL2, DGAT2, DGCR6L, DGKA, DGKZ, DGLUCY, DGUOK, DHPS, DHRS12, DHX34, DHX57, DHX8, DLGAP4, DLST, DMTN, DNAJA1, DNAJC17, DNAJC19, DNAJC4, DNAJC7, DNM2, DNMT1, DNPEP, DOCK2, DOCK5, DOCK8, DOK2, DOK3, DPEP2, DPH1, DPH7, DPM1, DPM2, DPP7, DPP9, DRAM2, DRAP1, DTNBP1, DTX2, DUS1L, DYNC1H1, DYNC1I2, DYSF, E2F4, EBP, ECI2, ECSIT, EDC4, EDEM2, EDF1, EFHD2, EFTUD2, EGLN2, EHBP1L1, EIF1, EIF2A, EIF2AK1, EIF2B5, EIF2S2, EIF3E, EIF3F, EIF3G, EIF3H, EIF3I, EIF3J, EIF3L, EIF4A1, EIF4A2, EIF4B, EIF4G1, EIF4G2, EIF4H, EIF5, EIF6, ELMO1, ELMO2, ELOB, ELOC, ELOVL1, ELP2, EMC3, EMC4, EMILIN2, EML2, EML3, EMP3, ENTPD6, ENY2, EPB41, EPS15L1, ERCC1, ERGIC1, ERGIC3, ERI3, ERP29, ESD, ESRRA, ESYT1, ETFA, ETHE1, EWSR1, EXOC3, EXOSC1, EXOSC10, FAAP20, FAM117A, FAM177A1, FAM193A, FAM219B, FAM32A, FAM3A, FARSA, FASTK, FBH1, FBXO11, FBXO7, FBXO9, FBXW2, FBXW5, FCER1G, FCGR2A, FCGRT, FCHO1, FCHSD1, FCMR, FDPS, FERMT3, FES, FGD2, FGD3, FGR, FHL3, FHOD1, FIBP, FIS1, FKBP11, FKBP2, FKBP5, FKBP8, FLAD1, FLNA, FLOT2, FLT3LG, FMNL1, FNTA, FOLR3, FPR1, FUS, FXYD5, FYB1, FYN, G6PD, GAA, GAK, GALNS, GALT, GANAB, GAPDH, GARS1, GATA1, GATAD2A, GATD1, GBF1, GCA, GET4, GID8, GIMAP4, GIMAP8, GIT2, GK, GLA, GLIPR1, GLIPR2, GLOD4, GLT1D1, GLYR1, GMFG, GMIP, GMPPA, GNAS, GNB1, GNG2, GNG5, GNLY, GNPTG, GOLGA7, GOSR2, GPAA1, GPN2, GPR108, GPR137, GPS1, GPX4, GRAP, GRAP2, GRINA, GRIPAP1, GRK2, GRN, GRSF1, GSDMB, GSK3A, GSN, GSPT1, GSS, GSTK1, GSTO1, GSTP1, GTF2A2, GTF3A, GTPBP2, GUK1, GUSB, GYG1, GYPC, GZMA, H2AZ1, H2AZ2, H3-3B, HACL2, HADHA, HADHB, HAGH, HARS1, HAUS4, HAVCR2, HAX1, HCK, HCLS1, HDAC10, HDAC3, HDAC7, HDGF, HDGFL2, HDLBP, HECTD3, HEXA, HEXD, HGS, HIF1A, HIRA, HK1, HLA-B, HLA-F, HM13, HMCES, HMGA1, HMGN1, HMGN2, HMGN3, HNRNPA1, HNRNPA2B1, HNRNPA3, HNRNPC, HNRNPD, HNRNPDL, HNRNPM, HNRNPU, HNRNPUL1, HOMER3, HPCAL1, HPS1, HPSE, HSDL2, HSH2D, HSPB1, HSPD1, HSPE1, HTRA2, HUWE1, HVCN1, HYPK, ICAM2, ICAM3, IDH3B, IDS, IFNGR2, IFT52, IGBP1, IGFLR1, IGLL5, IKBKB, IKBKE, IL12RB1, IL1R2, IL2RG, IL32, IL4R, IL6R, ILF2, ILF3, ILK, ILKAP, IMP4, IMPA2, IMPDH1, IMPDH2, ING4, INO80B, INO80E, INPP5K, INPPL1, INTS10, INTS11, INTS8, IP6K1, IQSEC1, IRAG2, IRAK1, IRF1, IRF2, IRF3, ISCU, ISG20, IST1, ITGAM, ITGAX, ITGB1BP1, ITGB2, ITGB7, ITPA, IVD, IWS1, JAK1, JAK3, JAML, JOSD2, JPT1, JTB, KARS1, KAT2A, KAT5, KAT7, KATNA1, KCNAB2, KCNJ15, KIF22, KLF6, KLHDC3, KLHDC4, KLRC4-KLRK1, KPNA2, KPNB1, KRI1, KRTCAP2, KTN1, KXD1, L3MBTL2, LAMP1, LAMP2, LAMTOR4, LAMTOR5, LAPTM5, LARS1, LAS1L, LAT, LAT2, LCK, LCP2, LFNG, LGALS1, LGALS3BP, LGALS9, LIG1, LIMD2, LIME1, LIMK2, LMBR1L, LMF2, LONP1, LPCAT4, LPGAT1, LRCH4, LRMDA, LRPAP1, LRRC41, LRWD1, LSM12, LSM14B, LSM7, LTA4H, LTAP1, LTBP3, LTBR, LUC7L, LUC7L3, LYN, LYPLA2, M6PR, MACROH2A1, MAD2L2, MADD, MAEA, MAF1, MAGOH, MAN2A2, MAN2B1, MAN2C1, MAP2K2, MAP2K3, MAP3K3, MAP4K1, MAP4K2, MAP4K4, MAP7D1, MAPK12, MAPK1IP1L, MAPK3, MAPKAP1, MARCHF2, MARK2, MARK3, MARS1, MAX, MBD1, MBD2, MBD4, MCL1, MCM3, MCM7, MCMBP, MCOLN1, MCRS1, MDH1, MED15, MED16, MED28, MEF2B, MEFV, MEMO1, METTL17, METTL26, METTL3, MFNG, MGMT, MIB2, MICAL1, MIF4GD, MIIP, MINDY1, MITD1, MKNK2, MKRN1, MLKL, MLST8, MLX, MOB2, MOB3A, MOGS, MPDU1, MPP1, MPPE1, MPST, MPV17, MR1, MRPL2, MRPL20, MRPL21, MRPL24, MRPL28, MRPL3, MRPL37, MRPL38, MRPL43, MRPL48, MRPL52, MRPL55, MRPS11, MRPS18A, MRPS27, MRPS5, MRRF, MRTFA, MS4A1, MS4A6A, MS4A7, MSL3, MT1X, MTA2, MTDH, MTG1, MTIF3, MTMR14, MTX1, MUS81, MVB12A, MX1, MX2, MXD4, MYBBP1A, MYL12A, MYL6, MYL9, MYO15B, MYO18A, MYO1F, MYO1G, MYO7B, MYO9B, MZB1, MZT2A, MZT2B, N4BP1, NAA10, NAA60, NAAA, NACA, NADK, NADSYN1, NAGK, NAP1L1, NARF, NARS1, NASP, NAXE, NBEAL2, NBR1, NCF1, NCF4, NCKAP1L, NCOA4, NCOR1, NCOR2, NDUFA10, NDUFA11, NDUFA8, NDUFB10, NDUFB2, NDUFB9, NDUFS2, NDUFS3, NDUFS4, NDUFS7, NDUFV1, NDUFV2, NDUFV3, NECAP2, NFAM1, NFATC2IP, NFE2, NFE2L1, NFKB2, NFKBIA, NFKBIE, NFU1, NHP2, NIBAN3, NINJ1, NIPBL, NISCH, NIT1, NKIRAS2, NLRP1, NLRP12, NMI, NMRK1, NMT1, NONO, NOP53, NOP56, NOSIP, NPL, NPM1, NPRL2, NPRL3, NQO2, NR1H2, NRDC, NSFL1C, NTMT1, NUB1, NUBP1, NUBP2, NUCB1, NUCLEOLIN, NUDT22, NUDT5, NUMA1, NUMB, NUP62, NUP88, NUP98, NUTF2, OAS1, OASL, OAZ1, OCEL1, OCIAD1, OCIAD2, ODF2, OGA, OGDH, OLA1, OPTN, ORAI2, OS9, OST4, OSTF1, OTUB1, OTUD5, OTULINL, P2RX5, PABPC1, PABPC4, PACS1, PADI2, PAF1, PAFAH1B1, PAFAH2, PAK1, PAK2, PANK2, PAPOLA, PARP1, PARP10, PARP12, PARVB, PARVG, PAX5, PAXX, PBXIP1, PCBP2, PCIF1, PCYT2, PDCD4, PDCD6, PDCD6IP, PDHB, PDLIM1, PDLIM2, PDLIM7, PDXK, PEAK3, PECAM1, PER1, PES1, PET100, PFDN5, PFKFB4, PFKL, PGAP6, PGD, PGGHG, PGLS, PGS1, PHB1, PHB2, PHF11, PHF21A, PHKA2, PHKG2, PHPT1, PHYKPL, PI4KB, PIAS1, PICALM, PIEZO1, PIGS, PIGT, PIH1D1, PIK3AP1, PIK3R5, PILRB, PINK1, PIP4K2A, PIP4P1, PISD, PITPNA, PITPNM1, PITRM1, PKM, PKN1, PLA2G4B, PLAAT4, PLAUR, PLBD1, PLCG2, PLD3, PLEKHG3, PLEKHM2, PLGRKT, PLPPR2, PLSCR1, PLXND1, PMF1, PML, PMM1, PNKP, PNP, PNPLA2, POLB, POLD2, POLDIP3, POLG, POLL, POLR1D, POLR2F, POLR2G, POLR2J3, POLR3GL, POLRMT, POP4, POU2F2, PPA2, PPDPF, PPID, PPIE, PPIH, PPM1A, PPM1F, PPM1M, PPP1CA, PPP1R12C, PPP1R2, PPP1R21, PPP1R7, PPP2R5C, PPP2R5D, PPP3CC, PPP4C, PPP4R3A, PPP6R1, PPP6R2, PPT1, PQBP1, PRCC, PRCP, PRDX2, PRDX5, PREB, PRKAG1, PRKCB, PRKCSH, PRMT1, PRMT5, PRMT7, PROK2, PRR13, PRR14, PRR5, PSAP, PSMA1, PSMA2, PSMA4, PSMA5, PSMA7, PSMB10, PSMB4, PSMB6, PSMC1, PSMC5, PSMD13, PSMD2, PSMD4, PSMD6, PSMD8, PSMD9, PSME3IP1, PSTPIP1, PTBP1, PTCRA, PTGES2, PTGES3, PTGS1, PTK2B, PTMA, PTMS, PTOV1, PTP4A2, PTPA, PTPN18, PTPN2, PTPN6, PTTG1IP, PXN, PYCARD, PYM1, QARS1, QRICH1, QTRT1, R3HCC1, R3HDM4, RAB37, RAB4B, RAB5C, RAB5IF, RAB8A, RABEPK, RABGAP1L, RAD23A, RAD9A, RAF1, RALY, RAMAC, RAN, RANBP1, RANGAP1, RANGRF, RARA, RARG, RASAL3, RASGRP2, RASGRP4, RASSF1, RAVER1, RBCK1, RBL2, RBM14-RBM4, RBM23, RBM3, RBM34, RBM38, RBM39, RBM4B, RBM5, RBM6, RBM8A, RBPJ, RBX1, RCSD1, RDH11, RELA, RELB, RELT, RENBP, RER1, RESF1, RETREG2, REX1BD, REXO2, RFC2, RFXANK, RGL4, RGS14, RGS19, RGS2, RHBDF2, RHOA, RHOC, RHOT2, RIC8A, RIGI, RILPL2, RIN3, RIOK3, RIPOR2, RMC1, RMND5B, RNASEK, RNASET2, RNF10, RNF123, RNF126, RNF145, RNF167, RNF181, RNF19B, RNF220, RNF25, RNF34, RNF4, RNF7, RNPEP, RNPEPL1, RNPS1, ROGDI, RPA2, RPAP3, RPL10A, RPL11, RPL13, RPL13A, RPL15, RPL17, RPL19, RPL21, RPL27A, RPL3, RPL31, RPL32, RPL35A, RPL38, RPL41, RPL5, RPL8, RPLP0, RPLP2, RPN2, RPS10, RPS11, RPS12, RPS13, RPS15A, RPS19, RPS2, RPS20, RPS21, RPS24, RPS27, RPS3, RPS3A, RPS5, RPS6KA4, RPS6KB2, RRAGD, RRP12, RTN3, RTN4, RTRAF, RUVBL2, SAE1, SAFB, SAFB2, SAP30BP, SAP30L, SAR1A, SARAF, SARNP, SARS1, SART1, SAT1, SAT2, SBF1, SCAF11, SCAMP2, SCAP, SCFD1, SCP2, SCPEP1, SCYL1, SDF2, SDF4, SDHAF2, SDHD, SDR39U1, SEC11A, SEC11C, SEC13, SEC14L1, SEC23B, SEC24C, SEC62, SELENOK, SEMA4A, SEMA4B, SENP3, SENP6, SEPHS1, SEPTIN1, SEPTIN6, SERF2, SERPING1, SETD2, SETX, SF3A2, SF3B2, SF3B3, SFI1, SGSM3, SGTA, SH2B1, SH2D3C, SH3BGRL, SH3BP1, SH3BP2, SH3BP5, SH3GLB2, SH3KBP1, SHARPIN, SHC1, SHFL, SHISA5, SHKBP1, SHMT2, SIDT2, SIGIRR, SIGLEC7, SIL1, SIN3A, SIPA1, SIRPA, SIRPB1, SIRT6, SIRT7, SKAP1, SLAMF7, SLBP, SLC11A1, SLC12A9, SLC20A1, SLC25A11, SLC25A3, SLC25A37, SLC25A39, SLC2A3, SLC35H1, SLC38A10, SLC38A5, SLC3A2, SLC44A2, SLC4A1, SLC50A1, SLC66A2, SLC66A3, SLC75A1, SLC7A7, SLCO3A1, SLX9, SMARCA2, SMARCA4, SMARCC2, SMARCD3, SMARCE1, SMCHD1, SMIM7, SMPD1, SMPD4, SMUG1, SNAP23, SNF8, SNRNP200, SNRNP70, SNRPA, SNRPC, SNRPN, SNW1, SNX14, SNX17, SNX3, SNX5, SOD1, SOD2, SON, SP100, SP140, SPCS2, SPG11, SPG21, SPG7, SPIB, SPINT2, SPNS1, SPRYD3, SPTAN1, SRA1, SRP14, SRPK2, SRRM1, SRRM2, SRSF11, SRSF2, SRSF4, SRSF5, SRSF6, SRSF7, SSB, SSBP3, SSBP4, SSR4, SSRP1, ST3GAL2, ST3GAL4, ST6GALNAC4, STAB1, STARD10, STARD3, STAT1, STAT2, STAT3, STAT5A, STAT6, STIM1, STK11, STK16, STK24, STK40, STMN1, STOML2, STRADA, STRN4, STUB1, STX10, STX4, STX5, STX8, STXBP2, STYXL1, SUGP2, SULF2, SULT1A1, SUMF2, SUN2, SUPT20H, SYMPK, SYNCRIP, SYNGR2, SYS1, SYTL1, SZRD1, SZT2, TACC3, TAF6, TANGO2, TAOK3, TAPBPL, TARBP2, TBC1D1, TBC1D10A, TBC1D17, TBC1D22A, TBC1D25, TBXAS1, TCF25, TCF7, TCOF1, TECR, TES, TESC, TESPA1, TEX264, TFE3, TFG, TFIP11, TGFB1, TGOLN2, THEMIS2, TIAL1, TIMM17B, TIMM44, TIMM9, TIMMDC1, TKFC, TKT, TLE3, TMBIM1, TMBIM6, TMC6, TMC8, TMED5, TMEM107, TMEM120A, TMEM127, TMEM141, TMEM14B, TMEM167A, TMEM179B, TMEM205, TMEM208, TMEM219, TMEM222, TMEM230, TMEM259, TMEM50A, TMEM63A, TMEM63B, TMEM69, TMEM91, TMSB4X, TMUB2, TMX2, TNFAIP2, TNFRSF1A, TNFRSF4, TNFSF10, TNFSF13, TNFSF13B, TNIP1, TNK2, TOLLIP, TOM1, TOMM7, TOR2A, TP53, TP53I11, TP53I13, TP53I3, TPGS2, TPM3, TPM4, TPP1, TPR, TPT1, TRA2A, TRA2B, TRABD, TRADD, TRAF3IP3, TRAPPC14, TRAPPC3, TREML1, TRIM28, TRIM34, TRIM8, TRIP4, TRMT1, TRMT2A, TRMT6, TRNAU1AP, TRPC4AP, TRPV2, TSC2, TSC22D4, TSEN54, TSG101, TSPAN32, TSR3, TSTD1, TTLL3, TUBA1A, TUBA1B, TUBGCP2, TWF2, TXN2, TXNDC11, TXNDC17, TXNL4A, TYK2, TYMP, TYROBP, U2AF1L4, U2AF2, UBA52, UBAC2, UBAP1, UBASH3A, UBC, UBE2B, UBE2D1, UBE2D3, UBE2F, UBE2G1, UBE2G2, UBE2I, UBE2J2, UBE2L6, UBL5, UBR4, UBXN1, UBXN11, UBXN6, UFD1, UGP2, UIMC1, UNC119, UNC13D, UNC93B1, UPF3A, UPP1, UQCRC1, UQCRH, UQCRQ, UROD, USF1, USF2, USP10, USP15, USP39, USP4, USP48, USP5, UXT, VAPA, VAV1, VCP, VDAC2, VKORC1, VMP1, VNN2, VPS16, VPS28, VPS29, VPS33A, VPS51, VRK3, VSIR, VTI1B, WAC, WARS1, WASHC3, WBP1, WDFY4, WDR13, WDR18, WDR26, WDR45, WDR6, WDR74, WIPF1, WIPI2, XAB2, XKR8, XPNPEP1, XPO6, XPOT, XRCC1, XRCC6, XRN2, YIF1B, YIPF1, YIPF2, YIPF3, YJU2, YKT6, YPEL3, YPEL5, YTHDF2, YWHAB, YY1AP1, ZBP1, ZBTB17, ZC3H18, ZC3HAV1, ZDHHC24, ZER1, ZFAND3, ZFPL1, ZFYVE19, ZMYND8, ZNF101, ZNF207, ZNF467, ZNF655, ZNF692, ZNF706, ZNRD2, ZSWIM7, ZSWIM8
Column: mmc7.xlsx-SARS-CoV-2_Severe-Unnamed_2
Caption: 173 and 1567 DASEs are significantly downregulated respectively in these five groups (Fig. 1B, **Supplementary Table S1**)  Multimedia component 7

Genes (1059): AAAS, ABCA7, ABCF3, ABHD17A, ABHD5, ABTB1, ACAA1, ACADVL, ACD, ACO2, ACP1, ACSL1, ACSL5, ACTB, ACTN1, ACTR3, ADAM8, ADAP1, ADAR, ADD1, ADGRE5, ADGRG3, ADH5, ADRM1, AGPAT2, AGTRAP, AHSA1, AK2, AKAP8L, AKNA, AKR1A1, AKR1B1, AKT1, AKT2, ALAS2, ALDH16A1, ALG3, AMDHD2, AMPD2, ANAPC16, ANKRD13D, ANKZF1, ANPEP, ANXA11, ANXA2, AOAH, AP1B1, AP1G2, AP2S1, APBB1IP, APEH, APEX1, APH1A, APRT, AQP3, ARAP1, ARF5, ARFGAP1, ARFGAP2, ARHGAP15, ARHGAP25, ARHGAP30, ARHGAP4, ARHGAP45, ARHGAP9, ARHGDIA, ARHGEF1, ARHGEF18, ARL8A, ARPC1B, ARPC2, ARRB1, ARRB2, ARRDC1, ARSA, ASL, ATG16L2, ATG4B, ATOX1, ATP13A1, ATP13A2, ATP2A3, ATP5MC1, ATP5MC3, ATP5ME, ATP5MF, ATP5PO, ATP6AP1, ATP6V0B, ATP6V0D1, ATP6V0E2, ATXN2L, AUP1, B4GALT3, BABAM1, BACC1, BAX, BCAP31, BCKDK, BCL3, BCL7B, BECN1, BID, BIN1, BIN2, BIN3, BLVRB, BORCS8-MEF2B, BRAT1, BRD7, BRMS1, BTF3, BTN3A2, C11orf21, C11orf58, C19orf53, C1orf162, C5AR1, C9orf78, CALCOCO1, CALHM2, CALM3, CAP1, CAPG, CAPN1, CAPZB, CARM1, CARS2, CASP1, CASP4, CASP8, CAST, CCDC107, CCDC88B, CCM2, CCND3, CCNDBP1, CCNK, CCNQ, CCNY, CCS, CCT3, CD2, CD247, CD300A, CD320, CD37, CD3D, CD3E, CD44, CD48, CD52, CD6, CD68, CD79B, CD82, CDA, CDC123, CDC16, CDC25B, CDC34, CDC37, CDC42, CDIPT, CDK11A, CDK11B, CDK5RAP3, CENPT, CEP250, CEP63, CERS2, CFDP1, CFLAR, CHD3, CHD4, CHI3L1, CHID1, CHKB, CHMP1A, CHMP3, CHTOP, CIB1, CIMAP1B, CIRBP, CIZ1, CKLF, CKLF-CMTM1, CLASRP, CLEC4E, CLIC3, CLK3, CLN3, CLPP, CLTA, CLTB, CLU, CMTM7, CNBP, CNN2, CNPPD1, COASY, COG4, COL18A1, COPE, COPS6, COPZ1, COQ8B, CORO1A, COX4I1, COX5A, COX6C, COX7A2, COX7C, CPNE1, CPPED1, CPVL, CRIP1, CRTAP, CRTC2, CSDE1, CSF3R, CSK, CSNK1D, CSNK1G2, CTBP1, CTDNEP1, CTDP1, CTDSP1, CTSA, CTSC, CTSD, CTSH, CTSW, CXXC1, CYB5R1, CYBA, CYBC1, CYP27A1, CYREN, CYRIB, CYTH4, DAP3, DBNL, DCTN1, DCXR, DDX39A, DDX41, DDX5, DDX56, DECR1, DEDD, DEDD2, DEF8, DENND1C, DENND2D, DENND5A, DGKA, DGKZ, DHPS, DHRS12, DHX34, DMTN, DNAJA1, DNAJC4, DNAJC7, DNASE2, DNM2, DOCK2, DOK2, DPEP2, DPF2, DRAP1, DRG2, DTX2, DUS1L, DYNLL1, DYNLT1, EAPP, ECHDC2, ECSIT, EDC4, EDEM2, EDF1, EFHD2, EGLN1, EHBP1L1, EIF1, EIF2D, EIF2S3, EIF3B, EIF3D, EIF3E, EIF3F, EIF3G, EIF3H, EIF3I, EIF3L, EIF4A1, EIF4A2, EIF4B, EIF4G1, EIF4G2, EIF6, ELMO1, ELOB, ELOVL1, ENSA, EPB41, ERCC1, ERGIC1, ERP29, ERP44, ESYT1, ETFA, EVL, EWSR1, EXOC3, EXOSC10, FAAP20, FAM117A, FAM50A, FARSA, FASTK, FBRSL1, FBXO7, FBXW4, FBXW5, FCER1G, FCGR2A, FCGR3B, FCGRT, FCHO1, FCHSD1, FCMR, FDPS, FES, FGD2, FGD3, FGR, FHL3, FIBP, FKBP11, FKBP2, FKBP8, FLOT2, FLT3LG, FMNL1, FTH1, FXYD5, FYB1, G6PD, GAK, GALK1, GALNS, GALT, GANAB, GAPDH, GARS1, GBP1, GCA, GDI2, GGA1, GIMAP4, GIT2, GLT1D1, GMFG, GMIP, GMPPA, GNB1, GNB2, GNLY, GNPTG, GPAA1, GPR108, GPS1, GPX4, GRAP2, GRK2, GRN, GSK3A, GSN, GSTK1, GSTP1, GTF2F1, GTF3A, GUCD1, GUK1, GYPC, GZMH, H2AZ1, H3-3B, HADHA, HAGH, HAX1, HCK, HCLS1, HDAC1, HDAC10, HDAC3, HDAC7, HDGF, HDGFL2, HDLBP, HERPUD1, HEXA, HEXD, HGS, HK1, HK3, HLA-A, HLA-B, HM13, HMCES, HMGN1, HMGN2, HMGN3, HNRNPA1, HNRNPA2B1, HNRNPA3, HNRNPC, HNRNPH3, HNRNPK, HNRNPM, HNRNPUL1, HPS1, HS1BP3, HSH2D, HSPA9, HSPB1, HSPD1, ICAM2, ICAM3, IDH3B, IDS, IFI16, IFI30, IFI6, IFIH1, IFNGR2, IGFLR1, IKBKE, IL12RB1, IL2RG, IL32, IL6R, ILF3, ILK, ILRUN, IMMT, IMP4, IMPDH1, IMPDH2, ING4, INO80B, INO80E, INPP5K, INPPL1, INTS11, IRF1, IRF3, ISCU, ISG20, ITGAL, ITGAX, ITGB1BP1, ITGB2, ITGB7, IVD, IWS1, JAML, KARS1, KCNAB2, KRTCAP2, KXD1, LAMP2, LAMTOR4, LAMTOR5, LAPTM5, LAT2, LCK, LCN2, LCP2, LFNG, LGALS1, LGALS9, LHPP, LIG1, LIMD2, LIME1, LIMK2, LMF2, LONP1, LRCH4, LRPAP1, LSM10, LSM14B, LSM4, LTA4H, LTBR, M6PR, MAEA, MAN2B1, MAN2C1, MAP1LC3A, MAP2K2, MAP2K3, MAPK12, MARCHF2, MARK3, MARS1, MATK, MBD2, MBD3, MCRS1, MED24, MED25, MEFV, MIIP, MINDY1, MKNK2, MKRN1, MLF2, MLKL, MLLT1, MLX, MMP24OS, MMP25, MOB3A, MPP1, MPPE1, MRPL2, MRPL28, MRPS11, MRPS18A, MRPS25, MRTFA, MS4A6A, MTMR14, MVB12A, MVP, MX1, MX2, MXD4, MYL12A, MYL6, MYO15B, MYO1F, MYO1G, MYO9B, MZB1, MZT2B, N4BP1, NAA10, NACA, NADK, NADSYN1, NAGK, NAMPT, NAP1L1, NARF, NASP, NAXE, NBEAL2, NBR1, NCF1, NCF2, NCF4, NCKAP1L, NCOA4, NDEL1, NDUFA11, NDUFA12, NDUFB10, NDUFB9, NDUFS2, NDUFS3, NDUFS7, NDUFV1, NDUFV3, NECAP2, NELFB, NELFCD, NFE2, NFIX, NFKBIA, NHP2, NKG7, NLRP1, NLRP12, NME3, NOB1, NONO, NOP53, NOP56, NOSIP, NPEPL1, NPL, NPM1, NPRL2, NPRL3, NR1H2, NRDC, NSA2, NSFL1C, NT5C, NT5C2, NUB1, NUCB1, NUCKS1, NUCLEOLIN, NUDT22, NXF1, OAS1, OASL, OAZ1, OCEL1, OGA, OPTN, ORAI2, OS9, OSER1, OST4, OSTF1, OTUB1, OTUD5, OXA1L, PAK1, PARK7, PARP1, PARP10, PARP12, PARVB, PARVG, PBXIP1, PCBP2, PCSK7, PDCD2, PDCD4, PDCD6, PDHB, PDLIM1, PDLIM7, PEAK3, PECAM1, PEF1, PES1, PET100, PFDN5, PGAP6, PGGHG, PHB2, PHC2, PHF21A, PHKG2, PHYKPL, PI4KB, PICALM, PIEZO1, PIGT, PIH1D1, PIK3AP1, PIK3R5, PILRB, PINK1, PIP4K2A, PISD, PITPNM1, PKN1, PLAAT4, PLAC8, PLAUR, PLBD1, PLCB2, PLEKHG3, PLEKHM2, PML, PNKP, PNPLA2, PNPLA6, POLDIP3, POLG, POLR2E, POLR2G, POLR3GL, POU2F2, PPDPF, PPIE, PPIH, PPM1G, PPM1M, PPP1CA, PPP1R12C, PPP1R2, PPP1R7, PPP1R9B, PPP4C, PPP6R1, PPT1, PQBP1, PRAM1, PRCC, PRDX5, PREX1, PRKCB, PRKCD, PRKCSH, PRMT2, PRMT5, PRR13, PRR14, PRR5, PSD4, PSMA4, PSMA5, PSMA7, PSMB10, PSMD13, PSMD2, PSMD4, PSMD6, PSMD8, PSTPIP1, PTBP1, PTGES2, PTK2B, PTMA, PTOV1, PTP4A2, PTPA, PTPN18, PTPN6, PUF60, PXN, PYGL, QARS1, QRICH1, QTRT1, R3HDM4, RAB37, RAB4B, RAB5IF, RABL6, RACK1, RAD23A, RAF1, RALY, RAN, RANBP1, RANGAP1, RASAL3, RASGRP2, RASGRP4, RBCK1, RBM14-RBM4, RBM3, RBM38, RBM39, RBM4, RBM5, RBM6, RBM8A, RBP7, RDH11, RELA, RENBP, RESF1, RETREG2, REX1BD, RFC2, RFXANK, RGL4, RGS10, RGS2, RHBDD2, RHOC, RHOT2, RILPL2, RIPOR2, RMC1, RNASEK, RNASET2, RNF10, RNF126, RNF167, RNF181, RNF19B, RNF25, RNF7, RNPEP, RNPEPL1, ROGDI, RPL10, RPL10A, RPL11, RPL13A, RPL21, RPL28, RPL30, RPL31, RPL32, RPL4, RPL41, RPL5, RPL8, RPLP0, RPLP1, RPN2, RPS11, RPS12, RPS13, RPS15A, RPS16, RPS19, RPS2, RPS24, RPS27, RPS27A, RPS3, RPS4X, RPS5, RPS6KA4, RPS6KB2, RPUSD3, RRAS, RSRC2, RSRP1, RTF2, RUVBL2, S100A4, SAFB, SAMHD1, SAP30BP, SARAF, SARS1, SAT2, SCPEP1, SCYL1, SDF2, SDF4, SDHD, SEC11A, SEC14L1, SEC24C, SEC62, SELENOW, SEPTIN1, SEPTIN6, SEPTIN7, SERF2, SERPING1, SF3A1, SF3B6, SFI1, SGSM3, SGTA, SH2B2, SH3BGRL, SH3BP2, SH3GLB2, SH3KBP1, SH3TC1, SHARPIN, SHC1, SHFL, SHISA5, SHKBP1, SIDT2, SIGIRR, SIL1, SIPA1, SIRPB1, SIRT7, SLC11A1, SLC12A9, SLC25A11, SLC25A3, SLC25A37, SLC25A39, SLC35H1, SLC39A9, SLC44A2, SLC75A1, SLCO3A1, SLX9, SMARCC2, SMARCE1, SMPD1, SNF8, SNRNP70, SNRPA, SNRPB, SNRPC, SNRPN, SNURF, SNX1, SNX17, SNX3, SP100, SPCS2, SPG21, SPINT2, SPNS1, SPRYD3, SPSB3, SPTAN1, SRSF2, SRSF5, SRSF7, SSR1, SSR4, SSRP1, ST6GALNAC4, STARD10, STARD3, STAT1, STAT5B, STAT6, STK11, STK25, STK40, STRADA, STRADB, STUB1, STX10, STX3, STX4, STX5, STXBP2, STXBP3, SUGP1, SULF2, SULT1A1, SUMF2, SUN2, SYMPK, SYTL1, TACC3, TAF6, TANGO2, TAOK3, TAX1BP3, TBC1D17, TBC1D22A, TBXAS1, TCF25, TCF7, TCIRG1, TECR, TESC, TEX264, TFEB, TFIP11, TGFB1, THAP7, THEMIS2, TIMM17B, TLE5, TMBIM1, TMEM120A, TMEM127, TMEM141, TMEM219, TMEM222, TMEM259, TMEM50A, TMEM91, TMSB4X, TMX2, TNFAIP2, TNFRSF1A, TNFSF13, TNIP1, TNK2, TOM1, TOMM7, TOP2B, TOR2A, TPM3, TPM4, TPP1, TPT1, TRA2A, TRA2B, TRABD, TRAF3IP3, TRAPPC14, TREM1, TRIM28, TRIM8, TRMT2A, TSC2, TSC22D4, TSPAN14, TTLL3, TUBA1A, TUBA4A, TWF2, TYK2, TYMP, TYROBP, U2AF1L4, U2AF2, UBA1, UBAP1, UBE2D3, UBE2I, UBE2J2, UBE2V1, UBL5, UBR2, UBXN1, UBXN6, UNC119, UNC13D, UPP1, UQCR11, UQCRC1, UQCRH, URM1, USF1, USF2, USP4, UTP6, VAV1, VCP, VIM, VKORC1, VMP1, VNN2, VPS16, VPS28, VPS51, VRK3, VTI1B, WARS1, WAS, WASHC3, WBP1, WDR1, WDR45, WDR83OS, WDTC1, XAB2, XPNPEP1, XPO6, YBX3, YIF1B, YIPF3, YKT6, YPEL3, YTHDF2, YWHAB, YWHAZ, ZAP70, ZFAND2B, ZNF207, ZNF385A, ZNHIT1, ZSWIM8
Column: mmc7.xlsx-SARS-CoV-2_Mild-Unnamed_2
Caption: 173 and 1567 DASEs are significantly downregulated respectively in these five groups (Fig. 1B, **Supplementary Table S1**)  Multimedia component 7

Genes (455): ABCA7, ABHD17A, ABTB1, ACADVL, ADAM8, ADD1, ADGRE5, ADGRG3, AGTRAP, AK2, AKNA, ALAS2, ALDOA, AMPD2, ANAPC11, ANAPC15, ANXA2, ANXA3, ANXA6, AOAH, AP2M1, AP2S1, AP3S2, APBB1IP, APLP2, ARAP1, ARF5, ARHGAP25, ARHGAP4, ARHGAP9, ARHGEF2, ARL2, ARL6IP4, ARL8A, ARPC1B, ARPC3, ARPC4-TTLL3, ARRB2, ARRDC1, ARSA, ATG12, ATG16L2, ATP5ME, ATP5MF, ATP5MJ, ATP6V0B, ATP6V0D1, ATP6V1B2, ATXN2L, BACC1, BCKDHA, BCL6, BIN1, BIN2, BLVRB, BRMS1, C19orf38, C19orf53, C1orf162, CAB39, CALM2, CAPG, CAPN1, CASP4, CCDC88B, CCND3, CCNDBP1, CD163, CD300A, CD37, CD3D, CD44, CD48, CD52, CD53, CD55, CD68, CD74, CDA, CDC34, CDC37, CDK5RAP3, CEACAM3, CELF2, CHD4, CHMP2A, CIC, CINP, CLASRP, CLEC4E, CLK3, CLN3, CLU, CMTM7, CNBP, CNIH4, CNN2, COPE, COPZ1, CORO1A, COX4I1, COX7A2, COX7C, CRIP1, CSF3R, CSK, CSNK1D, CTDNEP1, CTSA, CTSC, CTSH, CYBA, CYBC1, DAD1, DBNL, DDX41, DDX5, DENND5A, DMTN, DNM2, DPEP2, ECE1, EDF1, EEF1G, EFHD2, EIF1, EIF3B, EIF3D, EIF3F, EIF4A1, EIF4B, EIF4G1, EIF6, ELOB, EMC3, EWSR1, EXOSC10, FAM117A, FAM120A, FAM50A, FARSA, FBXO7, FCER1G, FCGR2A, FCGRT, FCHO1, FDPS, FES, FGD2, FGD3, FGR, FHIP1B, FIBP, FIS1, FKBP2, FKBP8, FLOT2, FMNL1, FOLR3, FPR1, FTH1, FXYD5, GAK, GAPDH, GAS7, GBP2, GDI2, GLIPR2, GLT1D1, GMFG, GNB1, GNLY, GPR108, GPX4, GRAMD1A, GRINA, GRK2, GRN, GSK3B, GSTK1, GTF3A, GUK1, GYG1, H2AZ1, H2AZ2, HCK, HCLS1, HDAC1, HDGF, HK1, HK3, HLA-B, HLA-C, HM13, HMGA1, HMGN1, HMGN2, HNRNPA1, HNRNPA2B1, HPCAL1, HTRA2, ICAM3, IDH3G, IFI16, IFI6, IKBKB, IL10RB, IL1R2, IL2RG, IL32, IL4R, IL6R, ILF3, IMPDH1, ING4, INTS11, ITGB2, ITGB7, ITM2B, JAML, KIAA0319L, LAPTM5, LCP2, LGALS1, LIMD2, LRCH4, LRRC25, LTA4H, LYPLA2, MACROH2A1, MAN2A2, MAN2B1, MAP2K3, MAP7D1, MAPK3, MAX, MBD4, MCL1, MCMBP, MCOLN1, MGST2, MIA2, MICAL1, MIIP, MINDY1, MKRN1, MLKL, MMP25, MOB3A, MRPL28, MSRB1, MVP, MX1, MYL12A, MYL4, MYL6, MYL9, MYO1F, N4BP1, NADK, NADSYN1, NAMPT, NARF, NASP, NBEAL2, NCF1, NCF4, NDUFA11, NDUFA13, NDUFS7, NELFCD, NFAM1, NFE2, NFKBIA, NKG7, NLRC5, NLRP12, NONO, NOSIP, NQO2, NSFL1C, NUDT22, OASL, OAZ1, OS9, OST4, PAFAH1B1, PARP10, PDCD4, PDLIM7, PEAK3, PECAM1, PFDN5, PGD, PGGHG, PGLS, PHB2, PHC2, PHF21A, PIGT, PIK3AP1, PIN1, PKM, PKN1, PLAC8, PLAUR, PLBD1, PLCB2, PLSCR1, PNKP, PNPLA2, POLR2E, PPM1F, PPM1M, PPP1R12C, PPP4C, PPT1, PRDX5, PRR13, PSMA5, PSMB4, PSMC5, PSMD13, PSMD4, PSTPIP1, PTK2B, PTOV1, PTPN6, PYGL, R3HDM4, RAB31, RAB5IF, RAD23A, RAF1, RALY, RASAL3, RASGRP4, RBM38, RBM4, RBM6, RETREG2, RGL4, RHOT2, RIN3, RMC1, RNASEK, RNASET2, RNF10, RNF130, RNF181, RNPEP, RNPEPL1, RPL10, RPL11, RPL13A, RPL17, RPL18, RPL27A, RPL3, RPL30, RPL32, RPL4, RPL41, RPL8, RPLP0, RPLP1, RPLP2, RPS11, RPS12, RPS16, RPS19, RPS2, RPS20, RPS21, RPS27, RPS6KB2, RTN3, RUNX1, S100A4, SAMHD1, SAT1, SELENBP1, SERPINB1, SH3BP1, SH3BP2, SH3GLB1, SHISA5, SHKBP1, SIRPB1, SIRT7, SLC11A1, SLC25A37, SLC25A39, SLC44A2, SLC66A2, SNF8, SNX3, SOD2, SP110, SPTLC2, SSR2, STAT3, STAT5B, STRADA, STX10, STXBP2, SUN2, TACC3, TANGO2, TCF25, TCIRG1, TESC, TMBIM1, TMBIM6, TMC6, TMEM120A, TMEM230, TMSB4X, TNFSF10, TNIP1, TOR2A, TPT1, TRABD, TRAF3IP3, TRIM22, TRIM28, TRMT112, TSC22D4, TSPO, TTLL3, TUBA4A, TWF2, TYMP, TYROBP, UBC, UBE2I, UBE2S, UBXN1, UNC119, UNC13D, UPP1, UQCR11, USF2, USP4, VAV1, VNN2, VPS28, VPS9D1, WAS, WDR45, XKR8, XPO6, YPEL3, YWHAB, YY1AP1
Column: mmc7.xlsx-bacterial-Unnamed_2
Caption: 173 and 1567 DASEs are significantly downregulated respectively in these five groups (Fig. 1B, **Supplementary Table S1**)  Multimedia component 7

Genes (218): ABCA7, ABTB1, ACADVL, ACTB, ADAM8, ADGRE5, ADGRG3, ADRM1, AKR1A1, AKT1, ALAS2, AP2S1, ARF5, ARHGAP9, ARPC1B, ARPC4-TTLL3, ARRB2, ATG3, ATP2A3, ATP5MC1, ATP6AP1, ATP6V0D1, BANF1, BID, BST2, C19orf38, CALM3, CD37, CD44, CD52, CD55, CD74, CDA, CDC34, CFP, CIRBP, COPZ1, CORO1A, COX4I1, COX5A, CRIP1, CS, CSF3R, CSK, CSNK1D, CTDP1, CTSA, CTSH, CYBA, DHPS, DMTN, DOK2, DPEP2, DPP7, DRAP1, DYNLL1, EFHD2, EIF3F, EIF3H, EIF4A1, ELOB, EMP3, FBXO7, FCER1G, FCGR2A, FCGRT, FKBP8, FMNL1, FTH1, FXYD5, GAPDH, GLIPR1, GMFG, GNAS, GPR108, GRINA, GRK2, GSK3A, GSTP1, GUK1, H3-3B, HAGH, HCK, HDAC10, HM13, HNRNPA1, HNRNPA2B1, IFI30, IGLL5, IL2RG, IL32, ISG20, ITGB2, ITGB7, JAML, KRTCAP2, LAMTOR4, LAMTOR5, LAT2, LGALS9, LIMD2, LRPAP1, LRRC25, MAEA, MAP2K2, MKRN1, MPP1, MX1, MYL6, MYO1F, NAGK, NASP, NCF1, NCF2, NDUFA11, NDUFB9, NDUFS7, NFE2, NFKBIA, NKG7, NLRP1, NOSIP, NPRL3, NSFL1C, NXF1, OASL, OAZ1, OS9, OST4, PABPC1, PBXIP1, PDLIM7, PDZK1IP1, PGLS, PHB2, PINK1, PISD, PKN1, PNPLA2, PPDPF, PPIA, PPP1R7, PQBP1, PRAM1, PRDX5, PSAP, PSMB10, PSMD4, PTPN6, RACK1, RBCK1, RBM38, RBP7, RELA, RGL4, RHBDD2, RHOC, RNASET2, RNF10, RPL10, RPL11, RPL28, RPL30, RPL41, RPL8, RPLP0, RPS11, RPS16, RPS19, RPS2, RPS24, RPS27, RPS6KB2, SAMHD1, SAT1, SEC14L1, SF1, SH3GLB2, SHKBP1, SIPA1, SLC11A1, SLC25A39, SLC44A2, SNF8, SOD2, SP100, SRSF2, STAT6, STUB1, STX10, STXBP2, SUMO1, SUPT20H, TBXAS1, TCIRG1, TECR, THEMIS2, TMEM120A, TMEM91, TNFSF13B, TNIP1, TPM3, TPT1, TRMT112, TSC22D4, TYMP, TYROBP, UBA52, UBXN1, UNC119, UPP1, USF2, VIM, VNN2, VPS28, YPEL3, YWHAB, ZSWIM8
Column: mmc7.xlsx-CoV-other-Unnamed_2
Caption: 173 and 1567 DASEs are significantly downregulated respectively in these five groups (Fig. 1B, **Supplementary Table S1**)  Multimedia component 7

Paper: PMC9854207 (part 4 of 5)
